Paper: PMC6465361
Gene lists read by software from the paper's tables and supplementary files (Rummagene). Names were converted to human gene symbols, whatever the organism studied; row order is not kept.

Column: 41598_2019_41252_MOESM4_ESM.xlsx-Heart_Time-Unnamed_4
Caption: metabolism-regulating and signaling pathways, including stearate and cholesterol biosynthesis and tryptophan degradation (Tables 5, **SI7**)  Table SI7
Genes (34): CREM, DHRS3, PCK1, NOX3, GADD45B, ANGPT4, CEBPB, CIT, DKK3, CPT1A, ACSBG2, P2RY8, HSP90B1, ADAM12, CELSR1, GRIN2A, GABRG3, HES1, PLA2G4F, HSP90AA1, ARTN, SEMA3A, NMRK2, SCD, HMOX1, SH2B2, HAL, ACACB, IP6K1, NR4A1, NCF1, CHD4, FGF7, MAP1LC3A

Column: 41598_2019_41252_MOESM4_ESM.xlsx-Heart_Int-Unnamed_4
Caption: metabolism-regulating and signaling pathways, including stearate and cholesterol biosynthesis and tryptophan degradation (Tables 5, **SI7**)  Table SI7
Genes (14): NDEL1, GADD45B, EEF2K, NMRK2, CEBPB, PLA2G4F, AQP9, CAV3, CREM, SRF, ATF3, HDAC9, FGF13, HMOX1

Column: 41598_2019_41252_MOESM6_ESM.xlsx-11_Time_Mig-Unnamed_4
Caption: Table SI10
Genes (20): PGM2, ADK, PPP1R3C, SGK1, WDFY3, BMPR2, SERPINC1, CRYL1, HAAO, ITPKA, ELOVL6, AMBP, KAT2B, RASSF5, MSMO1, TNPO1, MAPK6, RHOV, MAP3K5, FYN

Column: 41598_2019_41252_MOESM6_ESM.xlsx-14_Mig-Unnamed_4
Caption: Table SI10
Genes (6): MAPK6, KDSR, KAT2B, AMBP, UGT8, PAICS

Column: 41598_2019_41252_MOESM6_ESM.xlsx-19_Mig-Unnamed_4
Caption: Table SI10
Genes (14): MTOR, LGR4, POR, AGXT2, FAM20B, GPLD1, BACE1, NFIA, BID, F2, CTH, GCAT, CFI, SMAD7

Column: 41598_2019_41252_MOESM6_ESM.xlsx-20_Time-Unnamed_4
Caption: Table SI10
Genes (19): ROCK1, RPS7, SOCS5, BET1L, KPNA3, JAK2, AS3MT, AKAP11, ECE1, RAB5C, EGLN1, DNAJB9, GABPB1, POLR1D, HMGCR, MSMO1, NPM1, NDST2, HDAC1

Column: 41598_2019_41252_MOESM6_ESM.xlsx-24_Time_Mig-Unnamed_4
Caption: Table SI10
Genes (12): ACP1, COX7A2, VAPA, GCLM, SQLE, PFN2, PPAT, GCSH, MAP4K3, ARHGAP1, RHOQ, PAIP1

Column: 41598_2019_41252_MOESM5_ESM.xlsx-6_Time_Mig-Unnamed_4
Caption: Table SI9
Genes (11): PLAT, PDE3B, PRKAR1B, SOD2, SMS, FLT1, KPNA1, ANK1, ELOVL1, PLEKHG5, LMO7

Column: 41598_2019_41252_MOESM5_ESM.xlsx-16_Time_Int-Unnamed_4
Caption: Table SI9
Genes (17): PDXK, CDH2, CTSL, TGFBR3, CAV3, RAPGEF6, TARS1, SGPP1, GPX8, CHRM2, IGF2R, AQP9, BMAL1, IP6K1, CREB5, CISH, AKAP7

Column: 41598_2019_41252_MOESM5_ESM.xlsx-18_Mig-Unnamed_4
Caption: Table SI9
Genes (8): AK5, ATPAF1, LAMB1, COL5A1, PLA2G4A, CTSZ, RNF8, NOX4

Column: 41598_2019_41252_MOESM5_ESM.xlsx-20_Time-Unnamed_4
Caption: Table SI9
Genes (9): TGFB3, ALAS1, ADCY9, ABHD6, PPARD, TRIO, AGPAT2, F13A1, GNAO1

Column: 41598_2019_41252_MOESM5_ESM.xlsx-22_Int-Unnamed_4
Caption: Table SI9
Genes (10): EGF, MPRIP, CISH, P2RX5, PKIG, TESK1, HDAC9, PPARA, LATS2, KCNJ12

Column: 41598_2019_41252_MOESM5_ESM.xlsx-24_Time_Mig-Unnamed_4
Caption: Table SI9
Genes (11): CRY1, MEIS1, ACSL4, USP7, RAB5C, TGM2, ZFYVE9, MAPK6, DUSP16, TJAP1, ELOVL1

Column: 41598_2019_41252_MOESM5_ESM.xlsx-25_Time-Unnamed_4
Caption: Table SI9
Genes (15): AGPAT3, RB1CC1, WARS1, SCRIB, ADSS1, MTMR4, GATA4, MYH10, NSMAF, ACTC1, ELOC, CPT1A, ACSL1, FKBP4, KAT6A

Column: 41598_2019_41252_MOESM5_ESM.xlsx-26_Time-Unnamed_4
Caption: Table SI9
Genes (7): NLRP3, PRPF38B, TAF15, ANAPC7, XPO1, INPP5K, ABCC1

Column: 41598_2019_41252_MOESM5_ESM.xlsx-31_Mig-Unnamed_4
Caption: Table SI9
Genes (6): VWF, PALM2AKAP2, PLXND1, CDK6, P4HTM, PLK2

Column: 41598_2019_41252_MOESM5_ESM.xlsx-32_Time_Int-Unnamed_4
Caption: Table SI9
Genes (8): ARHGEF4, THBS1, AR, SGPP1, MAGI1, RAD23B, CASQ2, TARS1

Column: 41598_2019_Article_41252.nxml--Gene_Symbol
Caption: are presented in Table 1, and the complete list is provided in Supplementary Materials S**2**  Top Differentially Expressed Genes in the LiverTime of DaySCAPPER2CTSLSLC43A2LOC100229295CHD2SLC22A5HALCITED2IVNS1ABPMigratory StatusSLC26A5UPP2LOC100223441LOC100225830LOC100220148UPP1LOC100221560TDO2TTRAK4Interaction of Time × Migratory StatusPCK1RXRGTATIRS4FABP7GGACTCDO1
Genes (22): AKIP1, SRF, GABARAPL1, FHIP2A, CTSL, PER2, HSP90B1, OXSR1, ARHGAP20, CPT1A, ALPK3, SLC43A2, NMRK2, HMCN1, GTPBP2, HSP90AA1, FBXO32, PNPLA8, TOB2, FREM2, BNIP3, EEF2K

Column: 41598_2019_Article_41252.nxml--Gene
Genes (22): RXRG, CTSL, TTR, PCK1, TDO2, AK4, UPP2, IVNS1ABP, SCAP, SLC43A2, CHD2, SLC22A5, TAT, CDO1, UPP1, GGACT, IRS4, HAL, SLC26A5, PER2, CITED2, FABP7
